Paper: PMC5095001
Source: Rummagene, which extracts columns of genes from supplementary tables. Genes are given as human symbols even where the study used another organism, and not in the table's order.

Column: oncotarget-07-36293-s002.xlsx-Table_S2-Table_S2_MYCN-correlated_genes_and_their_correlations_with_other_transcription_factors
Caption: A total of 700 MYCN-positively correlated genes and 1424 MYCN-negatively correlated genes were identified (**Supplementary Table S2**)
Genes (2099): UHMK1 TTC16 PITPNA CLN5 TMEM63A CLSTN3 PLXDC2 ITPR3 DUSP3 P2RY8 SGCE VAMP3 RFT1 SEMA3E LAS1L MCTP1 EPS15L1 TONSL ZNF683 BHLHE41 DDIAS LMCD1 IL1RAP SKAP1 GNA12 OPN3 KLRC3 SH2D1A SNTB1 TCIM PRICKLE2 SUOX ZNF8 FGD3 ZCCHC12 SLC37A4 IPCEF1 IRF3 UBASH3A SYBU SLC37A1 SAPCD2 EFCAB14 CYP27B1 NFE2L1 SEPTIN1 FPGT HCST OSCP1 PCGF5 KDM4C CYB561 TRAF3IP3 CD83 ALDH9A1 SOX11 DKK3 SLIRP ASPNAT NDUFA11 ACHE HLA-DMA PYCR1 ARHGAP31 ARID5A SLC31A2 BAIAP3 PPA1 HMGCL GPR173 RUVBL2 SMIM14 NHP2 SCAP ZBTB4 SLAMF1 MIS18BP1 SNIP1 GIMAP6 DNAAF2 PNRC1 ATP8B4 MYCBPAP FAM3C PARP14 PLSCR4 GATAD1 CC2D1B PODN ANXA7 MOB3C APBB1IP SNX33 UBAP2 PTP4A2 IL18 ANXA11 PLEKHG4B ATIC UROD UQCRFS1 LYST ERAP1 FMO5 ARHGEF19 RNF213 DLGAP5 LAD1 CARD16 GPR171 MIB2 SYCP2 ARF3 SPAG1 TNFSF12 ACSL5 CRTC2 MTM1 NCAPD3 TEDC2 GLDC RCSD1 TRAIP RNFT1 OCIAD2 FAM117A SSPN TLR7 MTSS1 TGFBR2 WDR3 NCAN DGUOK WWP1 TNFAIP8 PTPN14 H2AX C4B SELENOI UEVLD SCG2 MAPRE2 UBD PAFAH2 LDB1 EFCC1 KLRF1 BTN3A3 CFAP251 DYM ZNF124 MCM7 PCLAF PSD2 SLC7A4 PBK BLCAP NCAPG SCN7A GAS7 ALS2CL CMPK1 CCDC93 RASSF5 ANXA2R ASPA DNHD1 KPNA6 UXT RGS18 PROC KEAP1 HOXA4 B3GALT4 IAH1 IRAK3 LRRC47 IGIP SERPINB1 KANK1 MEOX2 KEL ORC6 MBOAT1 KIAA1217 PTRHD1 SAMD3 KLHL27 MRPL30 SLC7A7 BICD2 INTS7 H2AZ1 LILRB1 HDGF DNAJC8 PTPN7 RUNDC1 PEA15 TMEM47 LTB FANCD2 TAX1BP1 AEN RPS3A ZIK1 CX3CR1 ITK MACROD1 GJC1 PLK4 GPR162 SYNM RANBP1 FKBP9 CCDC159 RALB FLAD1 ITGA7 SLC25A44 MIER1 CAPS2 GSDMD CRISPLD2 TBC1D10C NCF4 C14orf93 NDUFAF2 NCAPH UQCC2 PFDN4 DOT1L CYSTM1 RGL1 SLC41A2 RABL6 DAZAP2 PSAT1 SLFN13 CD3D GINS2 METTL22 KLRD1 MIGA1 IGSF1 SLCO2B1 NFKBIE SAT1 MCM6 WASF2 BMAL1 HSPBP1 DTYMK IL16 TSEN2 MAFK GPX3 DPH5 MCM4 H3C7 PARD3B CNIH4 SH3BGRL3 DAB2 CHCHD6 MRPL11 MED8 ALDOC HLA-F CAPN3 PDCD5 AMIGO2 JADE3 RIPOR2 DOCK2 TRIM59 ANP32B ZBTB21 BAZ1A THEM6 CD72 TPST2 SV2B SYPL1 ABCA8 BCAR3 KIF15 PHACTR3 SRSF4 NQO2 ZBTB16 CPXM2 HCLS1 CRABP2 PABPC3 SLC18B1 TBC1D14 DNAJC12 MTHFD1L RFTN2 PLCG2 RASSF8 CCNB2 LCP1 ANKRD42 PA2G4 TMEM130 SUSD6 MRPL1 DPP4 MAP2K6 BTG2 TRIM34 PKD1L1 C19orf73 HDAC1 SYNRG CASD1 HLA-DPA1 AHCYL2 NEIL3 MAD2L2 NR3C2 HRH3 CA13 CCDC148 PYHIN1 PCGF3 SBK1 KIFC1 CATSPER2 SEPTIN4 CAMKV ARMH1 RSL1D1 RRP1 TMEM184B NPRL3 SACK1D HSPE1 NBAS MCL1 GREB1 ACSBG1 KLHL36 RUBCNL CKB SUSD3 MYOT SYNCRIP KLHL14 THRA RPL23A DHX58 IL2RB PLPP1 CCDC124 FUOM FMO2 KLHL8 ZNF526 GNL3 PHF21B ZMPSTE24 PIMREG GLI1 NDUFA7 EOGT BTLA SUV39H2 KLHDC8B TLR6 ST3GAL1 CASP4 CD52 PPP2R5A PTGER4 CPNE5 TMEM156 SDF4 PLAC8 MRPL15 BUB1B REEP5 RPUSD1 EXO1 STX4 RGS3 CD33 FBL ITGAD CMTM3 CPLX3 RAD18 MICU2 JAML GMNN COX5A SPSB2 CHP1 KCNAB2 SLC6A15 STING1 NADK DAZAP1 ZBED4 RPL34 SNX10 YDJC GEMIN6 TMA16 PRDM2 KDELR1 HASPIN GEMIN5 SINHCAF RGS9 PNRC2 PLEKHA4 KIAA0930 PLEKHH2 ARRDC5 DNAJC16 ABI1 XRCC2 CELSR1 IFIH1 IFIT2 MAMDC2 POLR3D RIPK1 VSTM4 SHFL RASGEF1B WSB1 CALML6 XRCC1 GIPC2 SRPK1 PFKFB2 MAP1LC3A CDCA2 SARAF HYI SPOCK2 CENPM HAUS8 ATP6V0A1 TMED5 ABCA6 LSM14A TIPE2 MRPL3 RAMP3 SH3GL3 DIRAS3 HNRNPA3 S100PBP ECE1 CCL2 LIN9 SLC1A6 MOXD1 HIVEP1 CLEC7A TASL MATN2 PPFIBP2 CHEK2 MYZAP ATG4D TNFSF12-TNFSF13 NBR1 DTL TSPAN32 RPL24 SLC2A6 ZNF610 POLR2I SSH1 CENPV KLHL25 CCDC28A PTPN22 ARL11 KIAA0319 ABCB4 HLA-DRB1 CD302 LHPP C1orf162 FGD1 GAS2L1 CENPU PXDC1 DRC1 RPS7 SGK2 CDC45 JUNB YAP1 TTC39A APMAP HLA-B CAVIN1 PRKCH ABLIM2 CKS2 PLEKHF2 CDCA7 SYK MAN1C1 PINK1 NDRG2 PLA2R1 ITSN2 PITHD1 CARD10 LIG3 METTL26 FAM228A NDRG4 RNASEH2A ZNF219 FKBP4 TECPR1 ADAM28 PHF13 ERCC2 NOB1 BBS4 EPS15 PTTG1 ZNF107 APEX1 ACBD6 CYTIP FBXO44 ASNSD1 SH2B3 SLC15A4 GABARAPL1 FBLN5 TIGD1 RILP HBQ1 LGALS2 DGKA STK17B MTRF1 HSPB8 UBE2J2 RCAN1 EVI2B DOCK8 APOL6 HECA TRAP1 BCL6 SLC67A2 RAD54B H2AJ RNASE4 CCPG1 MIS18A MEOX1 CTBS RNF157 THRAP3 URB2 C6orf89 CAMK2A TNS2 TXNIP RING1 LOC728743 CENPH CDK1 AIF1 MAP1A KAZALD1 APOBR OIP5 LYSMD3 LYSET TSKU ERBB3 FAM216A WDR91 LCK TM2D3 PRMT1 CDC50A CCDC51 WIPF1 SSR4 CYLD HLA-C BIRC5 ETS1 COL4A4 LATS2 TFEC TICRR SMIM12 ZNF491 ECT2 ECSIT SYT14 TMEM87B DOCK10 ZKSCAN7 FBXO5 ACSM5 SNRPE CHAF1A PEX14 SELENOP MFSD1 AMD1 SERPINB9 SGF29 JAK2 RAPGEF3 NUP155 DDX11 CCT3 DDX60 MEF2C ZBTB48 SLC9A9 SFT2D3 DYNLT5 LSM7 SYTL2 GATA6 PROS1 RIN2 IL32 NFIA ALPK1 TRIM54 ESYT2 UGCG TIMM17B BSPRY GNPTAB EDA TPX2 ERLEC1 NR3C1 NUDT10 U2AF2 MVP FAM91A1 AOAH IRF1 EPHA2 CD2 CASP1 MCM3 HIVEP2 LEPR ZBED5 DIRAS1 KRABD3 RPL14 NIT1 HEXA LAX1 EFHD2 IQCC PXN SQSTM1 ELP6 NUP35 FANCM APOBEC3G DHX33 PTPRA KLF2 UBE2H CTSK FOXO1 PSRC1 CDH19 CD300LF LY75 NCKAP1L TMEM97 SQOR CCDC191 VAMP8 UBQLNL RPL36A RABGEF1 NEB TMEM200A SYF2 CYP4V2 LRIG1 ZNF551 TSLIG1 STBD1 GPS2 CALY TESK2 WDR37 NOD2 ETV7 PRKCZ CCDC146 CENPW GSTK1 MTF1 PHGDH TRIT1 PFKM PTPRZ1 MIF POLR2H ACADS IFFO1 CRIP2 NCR3 ENDOD1 EPB41L1 POLE2 TUBA4A TMEM248 NLRP3 CHML TYMS POLR1A TOP6BL SLC6A11 MAN2B2 TPK1 CNST IGFBP7 ATP1A2 WIPI2 GSN CFI LRRC74B NALCN NTM PCSK5 XYLB USP48 ATP5MC1 CASP9 TRAPPC3 XKR4 ELMO2 BCKDHA THUMPD2 SETMAR NAV3 SLC35G2 PNPLA8 PKHD1 DIPK1B CFAP44 CEP104 VXN FMO3 ILF3 CBX2 MAGOHB RAVER1 BLM ELF4 GNB1 RIPPLY2 TOMM40 TNFSF13B MRPS2 CFHR1 S100A6 MRPL12 OSTF1 MZT2A WWC3 MACF1 FSTL3 CA3 ZNF43 PTPRC SLC15A3 IQGAP1 PPP1R12B ITGAX LSM6 LMNB2 CLIC6 TNFAIP2 BTBD2 CD3G IL6R CGREF1 APH1B CDKN2B ATP6V1B2 PKIG LASP1 TEC MRPL52 TPRG1L AUH OLFM2 FBXO42 ITGA3 PFAS TLR3 ADGRG6 AURKB BCL7A HLA-G TLR4 NOP14 EPS8 GPR19 PIP5K1B LRGUK CHAC2 NONO M1AP TEP1 IQGAP3 DISC1 POLR3K GNG12 FRMD8 LRP3 CFAP43 MTHFR CCM2L TMBIM4 TPPP3 STXBP2 PPA2 ZNF205 SUMF1 DEPDC1B CCDC170 RHOJ RPS2 ALDH18A1 CSE1L ATP6V0E1 WDR18 DNAJA4 ZGRF1 GMFG SWAP70 FLVCR2 VARS1 HP1BP3 ACSF2 PCNA PPT1 SCRT1 HLTF INCENP APOL2 ITPRIPL1 OPTN RERGL SLC19A1 MAMLD1 HKDC1 HTATIP2 PAICS GHRL LPP IFNGR1 REM1 SEPTIN7 PDE1C FOXM1 STARD13 DLX6 BYSL P2RY14 CGN NSD2 UBL3 NDUFB11 TMSB15B DHRSX EEIG2 ERP27 CPSF3 HLA-A SRRM1 NAALADL1 SMPD1 VPS53 DENND2D SPTBN1 NPHP1 HABP4 MRPL54 CASP10 ERCC6L HLA-DQB2 PPCS RASSF7 ZNF574 PSMB8 IL6ST ALOX5AP TAP1 CYBB CLTC UBE2S ASB2 ASF1B EMC9 FUZ PRXL2C DLL3 PLEKHM2 GCGR CTU2 LCP2 HPDL CUX2 SLC8B1 ABLIM3 CD1C RASL10B PER3 IQCB1 MNDA CFAP70 C7 GBP1 DAPP1 WDR12 PSMC2 SLC2A4RG CGNL1 FGFR1OP2 DNAI4 MKRN2 TNFRSF1B VASH2 MUSTN1 CORO2B ABCC3 TMEM154 SMARCA4 MICALL2 MPV17L ANXA5 MTCH1 ZNF565 NPC2 ALDH1B1 IMPDH2 ETV6 TGFB1 PITPNM1 IRAG2 NMNAT1 DDX54 ICOS GRIN3A GLI3 ITGA4 VPS13D GATM DUSP22 CCL19 C1orf56 UHRF1 TIAM1 DHPS RCAN3 LYPLA2 WRAP73 RHOH CCM2 LSM4 FABP3 RDH5 TPST1 NPM3 ELAVL3 FANK1 PYGM ECHDC2 CD9 PPID PIK3IP1 RAB27A CAST PAM16 TNFRSF14 CHEK1 GRB10 FAM76A ASAP3 LDLRAP1 TAMALIN AURKA ACOX2 RNF14 LSM10 GOT2 STXBP3 NCAPD2 EVC2 DUS3L ERBIN PRDX4 MYO5C NME8 TARP TFAP4 ARHGEF5 MRPL4 FCER1A NCDN ZC3H8 EOMES AK5 MAP7D1 DHRS1 AGBL4 PMP22 TMEM176B PHYHD1 FAM174B CD8A PRMT2 HES1 MYLK TANGO2 SNX20 GRN ODC1 SHTN1 LAPTM4B SGK1 ADAMTSL3 PIWIL4 RNF19B LACTB DNAJB2 CLEC2B DCANP1 APOBEC3H KIF20A ADPRH KIAA0513 SAXO4 RMI2 ITGB1BP2 RPL5 NOA1 SDCBP CDT1 SNX14 MAPK1 IL21R MAP3K8 ZMYM6 SPIN2B HAUS1 CDCA4 TOMM20 DRC3 KIF22 CCT8 DET1 IRF8 LRRC75A POMGNT1 ANKRD16 RUMY4 OS9 RFLNA TOM1L2 TMSB15A SLC38A5 ATXN1 HNMT ZNF695 LRRN1 SGK3 KIAA0319L MEX3B IRF7 CYTH4 CNPY4 RECQL4 PHLDB2 SKAP2 CXCR3 AASS ARAP2 NOTCH2 ARHGAP1 SLC46A3 PSTPIP1 NCF1 IL27RA MARCHF3 RACK1 NUDT11 LAMA2 LST1 DNASE1L3 CFAP206 TRMT9B CSRP1 PPIE CDK11B CDC42EP3 THOC3 ADD2 PCED1B RIC8A RAB37 HIPK1 PAQR9 RPS11 PRKX BZW2 RAB8B ABCA7 SGCD S1PR1 CLEC10A NARS2 PUS7L RAB7B ZNF214 RBMX ARHGAP25 STK10 ANXA3 SNRPF MTHFD1 PHF11 OPRD1 HJURP PID1 SYT5 RGS1 PUS7 LSM2 RSPH1 LRRCC1 ZNF436 POLE3 NEK11 ARRDC2 C1orf115 DKC1 E2F1 TMPRSS15 NUAK2 SELP GABRA5 FHIP1B GPATCH3 SLA2 RGL4 DPYS FOXJ2 RPL22L1 PFN2 DDX1 TRPV2 TNFRSF25 MRPL48 VAT1L LPCAT3 SLAMF8 HAUS7 NDST2 PPAT VAT1 DNAJB9 EVI2A CACNA1D OSTM1 CDKN3 SMAP2 LAMB2 AHI1 SLFN5 KLRB1 SRCIN1 GPR63 PRDX2 CRIP1 GPR65 ZBTB46 TDRD7 CAMTA2 GAB3 AHR ZNF74 DHFR POLR3GL SIGIRR SLC4A7 ATP5ME ESF1 POP7 SOD3 TNFRSF10A KIF3A HMGA1 LACC1 DNAJC5G TRIOBP SNRPG YPEL2 BTN3A2 ATAD5 ACAP1 F11R ZNF684 NELFA GZMK TRAM2 ABHD3 CD53 PDSS1 FBXO9 MYO1F PEF1 DBF4 UBR4 GIMAP8 CD58 NUB1 GALM SCFD2 TIMM50 COL8A2 AKIRIN1 PTGS1 MYO1D HMGB3 CAPN11 CRISP2 CLSTN1 ARHGDIB CST7 SLC66A3 CTAG1A DRAM1 OAZ3 LRPPRC FKBP2 ANXA1 ART3 MCM5 REPS2 ADGRE5 ENDOG C1S PTPN6 ZNF416 ASPM ESCO2 SNRPB2 GFI1 TIMCC PRTFDC1 SOAT1 FGR CATSPERE CIMIP6 NMRK1 SAMSN1 RAP1A TOM1 UTRN PLCXD1 TMBIM6 PIF1 IDH2 RTP4 MCOLN2 ZCCHC24 PRKAG2 DAPK2 PRXL2B PARVG IL18R1 NPM1 ATP6V1C1 SNX9 FADS3 UBE2T POC1A CENPA FYB1 PAFAH1B3 ADPRS FLI1 CCDC30 STX12 RFWD3 ELL2 KLF5 SERTAD1 PTMA BLOC1S4 RCCD1 ALDH1A1 SDHAF3 HLA-E FERMT3 LIPI TWIST1 HNRNPUL1 GBP2 PTPRF NIBAN1 A2M UBE2C UBASH3B SLC25A6 PAPLN TMEM71 GTSE1 RCOR2 CBS SKP2 LMBRD1 GPR183 TAF12 PLEKHG1 PLCB3 SEPTIN11 TRMT1 MPST TMEM107 DOCK9 CSF2RA AIFM2 PLPP3 LURAP1 CTSS DCTPP1 SAMHD1 ATP5IF1 NCSTN ATP6V0D1 CAD PTOV1 HNRNPA1L2 AR ENPP3 CFAP119 SMARCC1 DDX39A MPEG1 LPAR6 RASSF4 TAGAP ACP2 CCDC92 ZNF668 CREBL2 FMNL1 HSPB1 GBP3 ORAI3 MYH9 CCND2 GIMAP7 TRAT1 STK40 WIZ MAN1A1 SYNJ2 MARCHF2 SLC30A3 RNF113A PCGF6 TNNI3K BID FAM78A ERMAP TGFBR3 SMIM29 KIFC2 RHCE FLII MRPL23 PLB1 CENPE TMEM9B OSBPL2 FXYD5 CCR7 PTTG2 SLC27A2 LIPC PLA2G4C ZNFX1 MCM2 PREX1 FJX1 TYROBP EZH1 SIPA1 PDGFC GTF3C3 PDGFD BIN2 ACSL6 CDH6 MKRN1 BIRC3 KIF13B SLC26A11 PDZK1 BECN1 RAB33A RER1 PRIM1 PSD4 KIAA1143 GDAP1L1 NBPF15 TTC7A NAF1 CCNB1 MAP3K12 GZMA SF3A2 RPSA2 PIGV WIPF2 ZNF614 DCAF4 SAP30 AASDH JADE2 TTK TCF7 ATP2B4 CIB1 TMEM50B BOD1 EMP2 NMI BST1 MTA1 SERINC3 CACNA2D4 KCTD12 CTPS2 ITPR2 TMEM80 SLC9A1 XPO5 CEP72 BIRC2 COCH EIF4EBP1 TRIP13 TLR8 NFKBIZ FARSB IL13RA1 MTPN DPEP2 MYLIP CD96 CMSS1 NAPEPLD LIAS MTFR1L DSCC1 HAVCR2 ABI3BP VTCN1 CYB5R1 FANCB SAAL1 CPLX1 IGSF9 EHMT2 PRKAG1 HLA-DQA2 SNRPD1 CPQ YWHAB ARHGAP15 RRAD TMEM50A CD48 SCUBE2 TLR2 VAX2 HLA-DRA CCDC24 ARHGEF6 ME1 LPAR5 HLA-DPB1 ACADVL RTKN2 HACD4 TMCO4 NR2C2AP ARPC1B PLEKHO2 MRPL33 IKZF1 TP53INP2 SLC22A3 NUCLEOLIN ICAM1 CSF1R PLA2G4A SUPV3L1 RPL18A SHE MCM8 FAXDC2 IPO4 STK17A NFKBIA VRK1 CRHBP RSPO3 TPMT LRP5 HNRNPA0 ARHGEF11 IGF2BP3 NALF2 TRIM38 SLFN12 KLF11 NME4 BATF3 AZIN2 DNAJC6 UCK2 TRAPPC5 BBS9 PLEKHM1 KL LEF1 PANK4 IQUB IGFLR1 RNF11 UPP1 ANXA4 CCNB1IP1 STAT2 AMER1 TACC1 CARD6 INPP5D HNRNPDL VPS50 KIF23 MLKL APOBEC3C PSAP CD69 NPEPL1 KLRK1 NEURL3 PTPN12 S100B MBD2 LEFTY1 GGTA1 TRIM22 INPP1 TF NTHL1 DMAP1 RHOC C4orf46 SET SIDT2 MTOR RPL27 PARP12 ILK RNF10 MAP3K6 ELF1 BLNK SRSF7 IL23A HOXD3 HLA-DOA E2F3 EEF1B2 KLHL6 SEL1L3 FUCA1 MEAF6 NUP37 ERH MYCN FMO4 ZCCHC17 TEKT2 DRC9 BATF B4GALT1 TRIM50 SLC12A5 CENPF MFN2 CXCR6 PTN CENPN TMEM59 TXNL4A RNF43 C1orf122 CFH WLS DTD2 SPAG8 LPXN TEX10 ESPL1 KCNC4 NME2 TM2D1 RABGAP1L TMEM150C CD84 RPL36 ABCA9 AIM2 KIF26A LRRC71 NDUFV3 PLAAT3 ALDH7A1 CCNE1 GPHN RUNX3 JAK1 RPL38 PLD6 COX7B MRPL14 ABCE1 RPS4X HPF1 OSTC STX16 KATNB1 ST6GALNAC2 ATP6V0B CASP7 FTSJ1 ARHGAP18 CLIC3 GBP4 IFRD1 HERPUD2 ADTRP TMEM263 LAMP1 SAMD9 ELL3 MAL MTARC2 P3H2 TBC1D2B PREP GPNMB MCM10 EXOSC7 RSPH4A EIF4G3 NIF3L1 MICOS10 KYNU AVIL MYO1E TMEM234 QTRT2 ATP6V1E1 MOV10 MR1 SSU72 CD320 ERICH3 TMCC3 ZNF607 TRIM56 IL7R ZNF285 PBXIP1 CNNM1 TBC1D2 HMX2 TMEM102 IL18RAP MYH7B JDP2 YARS2 VCAM1 C3 LRMDA ACKR1 PLBD1 UNC13D CD37 IRF9 HNRNPA1 PTBP3 B2M PGGHG IL4R TERT ZNF630 CREB3L4 PPP2R5B PLK1 HNRNPAB ZNF562 GTPBP1 HLA-DMB OTUD5 P4HA2 PTK2B SVIL THOC7 CLPP UBALD1 ALKBH2 VAMP1 CD164 CCNL2 SH3GLB2 TC2N RPL29 CES4A CD1D PDE1A RAB21 SLC1A3 RSRP1 RPS15A CCDC126 ARHGAP6 ATP5MJ SP140L CASQ2 RAD51 CAPZB MYBL2 DMRTC1 IL10RA SERINC2 TXLNA ACSS3 GPR18 TP63 WDR43 ICA1L TMEM106A TLCD3B TRADD MVB12A STAT3 POMT1 CFLAR RRP9 SP110 PPP2R3B TIMM9 PPM1M CAB39L HELLS SPC25 DOC2A SELENOM DTX2 UBA7 VAMP5 RAB3B TMEM222 MTERF3 MORN3 ZNF396 KIAA1755 PGPEP1 B3GNT2 HSPA9 CCR6 GOLM2 LARS2 FBXO2 MED12 PKMYT1 TRAF1 LDHB RRAGC ARHGAP42 CYBRD1 VAV1 CD163L1 ATP6AP2 EBPL TIMD4 SLC16A1 RHBDD2 SF3B3 UTP20 MEX3D SARS2 MKNK1 MDFIC RNF144B KLF6 FSD1 ZGPAT TDP1 PLEKHG5 SPSB1 ARHGEF10L RAB2A JAGN1 SLX9 INPP5B FASN RNF6 MNX1 RAB43 ZBTB17 SGO1 RPL9 ZNF831 TRIM39 ZNF280C MDH2 ARPC5 OMD STAT5A MYC AIMP2 NECAP2 TATDN1 GGT5 CD200R1 POLD1 MTHFD2 PPP1R36 CCRL2 STAT6 TXNDC12 RBM47 VPS4B PARP16 ARHGAP9 RBP5 PUM1 IKBKE FKBP7 CLIC2 EML3 NAE1 GLT8D2 PPARD NAGK LGALS8 LGALS3 LY96 ADGRA3 BUB1 BRD3 CAP1 CXXC5 MTURN RNF24 ZNF581 NETO2 SNRPA MUL1 LRRC36 MTPAP KIF4A ZC3H12A ALG3 TKT PDE7B RPGRIP1L GPR34 NCEH1 IPO5 MRPL44 FUS SPATA6 ELOVL6 GIMAP1 SERPINB6 HPCAL4 FXYD1 SIGMAR1 MAD2L1 ABCA1 SLC6A8 SBDS PNPLA2 FAS TAF1D GADD45A FNDC9 FBXO3 PIK3CD RELB PJA2 ZSCAN12 C1R LAMA3 PLEK KLHDC9 ZNF239 APOL3 LRRC73 ZFP36 CALCOCO2 ITGB2 AHCY LAMC2 SIRPA CRTAM PPP1R14B TTLL12 TMEM127 MYO1C TGOLN2 EMC1 ZNF502 DCN EXOSC9 CAMTA1 TRIM28 MDM2 SPHKAP NEDD4 NUDT5 ZNF365 CD74 ARRDC4 FABP6 TEX15 UBE2I TACSTD2 HHEX RASAL3 WDHD1 S100A13 EPHX1 CLDN23 EMCN RAC2 PTGDS GMPS PHTF1 THBD ALOX5 ANKRD35 CDH1 GNPTG S100A10 GIMAP2 GIMAP4 ARMC6 ADGRA1 BTBD9 ARHGAP12 MAP3K5 ZAP70 MAZ TPP1 CPM RNF150 HEXIM1 PRCP SAMD9L TLX2 CPVL RGL2 BCL3 H1-10 METRN NGFR NRG1 PCSK1 EEF1G SERPINB8 ANKRD29 MNAT1 IRAK4 RFC4 FLT3 TNFSF10 VN1R1 LGI4 RPL37A JRK CERT1 RTTN SFT2D1 NRBP2 CENPK NFS1 SACK1E TEK PTPRH GCSAM DUSP18 KIF3B TNFAIP3 FGL2 CLIP1 CDC42SE2 MACROH2A2 UBIAD1 LDOC1 KIF11 NRN1L DPYD FAM111A EXOSC5 ISCU HNRNPC PLXNC1 POLQ NME1 PCYOX1 PHF6 BTK ZNF48 TRPM2 ITPRID2 APOBEC3F NOD1 CLN6 TNFRSF12A POP1 COQ10B STK32A MIA CD59 CTSH LHFPL6 PBX4 SCPEP1 TMOD3 VWA5A TAOK3 LSP1 EDNRB C1RL UNC79 TLR5 SPAG6 RPS6KA1 RAB20 NPY1R MND1 DEF6 BOP1 EFR3A GATAD2A CD1E CHD5 TSPAN4 KIAA2013 CCNA2 LTBR PON2 TMBIM1 RIPK3 STAM2 CEBPZ PIGT ERI2 LSM3
